Paper: PMC6018464
Gene lists read by software from the paper's tables and supplementary files (Rummagene). Names were converted to human gene symbols, whatever the organism studied; row order is not kept.

Column: 41598_2018_27897_MOESM1_ESM.docx-1-Unnamed_0
Caption: The analysis procedure of the current study was shown in Supplementary Fig. **1**  Supplementary file
Genes (37): AKAP12, APOD, BGN, CCDC92, CRYAB, DPYSL3, ECM2, EFEMP1, EFEMP2, FBLN5, GLIS2, GXYLT2, HEYL, IGFBP7, INMT, LHFPL6, MATN3, MGP, NALCN, NREP, NUAK1, PCDHB5, PDLIM3, RASSF8, RBMS1, RTN4, SGCE, SPARC, TAFA5, TAGLN, TGFB2, THBS4, THSD7B, TIMP2, VASN, VAT1, ZFPM2
